Paper: PMC9270948
Gene lists read by software from the paper's tables and supplementary files (Rummagene). Names were converted to human gene symbols, whatever the organism studied; row order is not kept.

Column: ijgm-15-6031.nxml--CiraRNA_Gene
Caption: Supplementary Figure 1. In the end, the top 10 deregulated RNAs are shown in **Table 2**  Top 10 Significantly Deregulated Genes in Two Groups of PatientsFGGPRKYGYG2P1NLGN4YZFYUSP9YDDX3YRPS4Y1KDM5DTXLNGY
Genes (9): AGO2 ARHGAP26 ATP13A4 CADM1 CEP70 HLA-A LRRK2 TM9SF3 ZFY

Column: ijgm-15-6031.nxml--Symbol_1
Genes (7): DDX3Y FGG KDM5D NLGN4Y RPS4Y1 USP9Y ZFY
